Paper: PMC10239306
Gene lists read by software from the paper's tables and supplementary files (Rummagene). Names were converted to human gene symbols, whatever the organism studied; row order is not kept.

Column: BMRI2023-3483411.nxml--Gene_name
Caption: NO-ROX kit (PhileKorea, Seoul, Korea). Amplifications were performed using the primer sets listed in **Table 1**  qRT-PCR primers used in this studyGAPDHIL-1βTNF-αIL-6IL-4IL-10CCL17
Genes (6): CCL17, GAPDH, IL10, IL1B, IL4, IL6
